Paper: PMC2346479
Gene lists read by software from the paper's tables and supplementary files (Rummagene). Names were converted to human gene symbols, whatever the organism studied; row order is not kept.

Column: 1471-2164-9-153.nxml--Gene
Caption: The 9 putative novel TEMs with the best tumour profile are listed in Table **6**  The top Nine Tumour Endothelial MarkersSPHK1KCTD15LRRC8CPCDH12C12orf11ECSM2GBP4IKBKEMED28
Genes (9): ECSCR, GBP4, IKBKE, INTS13, KCTD15, LRRC8C, MED28, PCDH12, SPHK1

Column: 1471-2164-9-153-S13.doc-0-EDN1
Caption: expressed at a statistically significant level in endothelial cells (Gene symbols in Additional file **13**)  Additional file 13By combining all the genes found from experiments 1, 2 and 3, a non-redundant comprehensive list of 459 endothelial genes is produced. HUGO and Refseq interim gene symbols are presented  Click here for file
Genes (32): ACVRL1, ADGRL4, BMP6, BMX, CD93, CDH5, CDNF, DYSF, EFEMP1, ENG, ERG, ESM1, EWSR1, FABP4, GTF3C6, ICAM2, INA, LGALS1, MFNG, MMP1, MMRN1, MMRN2, MT2A, PECAM1, RNASE1, ROBO4, SERPINE1, SREBF1, TET2, TIE1, TMSB4X, VWF

Column: 1471-2164-9-153-S13.doc-0-VAMP5
Genes (32): ACTR3, ANXA2, ATXN10, CD34, CLDN5, CLEC14A, CSTA, DROSHA, ECE1, EGFL7, EIF4E2, EMP1, EPHB3, FSTL1, HNRNPH1, HSPG2, IFI16, INPP5D, KDR, LIAS, LYL1, MMP2, NR2F6, PEAR1, PGM2, PIR, PRCP, RASIP1, SAP130, SOX18, TUB, XPO7

Column: 1471-2164-9-153-S13.doc-0-ITGA5
Genes (32): AZIN1, CDCA8, CNN2, CUL4B, DCTN1, DDX5, EIF2S3, EMCN, FAU, FES, FTH1, GRWD1, INTS13, LRRC41, MOV10, NLRC5, NUP54, PLA1A, POLR2L, PRKCSH, PTTG1IP, RGS5, RNF40, RPL19, RPL26, RPS18, SERPINB5, SLC7A7, SMG6, SOX7, TMSB10, TP53

Column: 1471-2164-9-153-S13.doc-0-FNBP1L
Genes (33): AHNAK2, BRD2, CEP20, DAB2, FBXL3, GANAB, GNAI3, GSN, GTF3C5, HHIP, ITGB1, KCTD15, LDLR, LOX, MAP3K8, MYD88, NDUFS1, NOSTRIN, PARN, PCDH1, PCDH12, PLD2, RPL13A, RPL36, RPL41, RPN1, RPS15, SERINC3, SPTLC1, TMBIM1, TPD52L2, TRAM2, WWTR1

Column: 1471-2164-9-153-S13.doc-0-WDR46
Genes (32): ATP5PD, CEP135, DAP, DUSP6, ELOVL5, EXOC6, FAM8A1, FNTB, GJA1, GSTO1, MBOAT7, NONO, NRCAM, NRP1, PIGG, QSER1, RHOBTB3, RPL37A, RPS7, SCAMP4, SERP1, SHC1, SLC35F2, SPRR3, TFPI, TGM2, UBN1, VEPH1, VIM, WARS1, XPO6, ZNF586

Column: 1471-2164-9-153-S13.doc-0-SLC39A9
Genes (33): A2M, CAP1, CAVIN2, CCL20, CD55, CLIC4, CNP, DLC1, EHD2, ESYT1, LRRC8C, MANSC1, MCFD2, MOV10L1, MYCT1, OGDH, PHF8, PITRM1, PLA2G4C, POLR3H, POSTN, PPM1F, PPM1G, RANBP1, RPS20, RPS26, SDCBP, SHQ1, SPHK1, SPINK5, SRSF1, TEK, UGDH

Column: 1471-2164-9-153-S13.doc-0-SNX12
Genes (33): ACTA1, ADSS2, AP2B1, BAG3, BIVM, CDC42, ENC1, FLNB, GBE1, GPR4, GTPBP4, HEXB, IFI27, LIFR, MED24, MYO1C, NDRG1, NQO1, P4HB, PTPRF, RNF4, RPL5, RPS15A, RPS27, SDF4, SNAP23, SRPX2, TNPO1, TPP1, TYK2, UACA, UBA3, WDR1

Column: 1471-2164-9-153-S13.doc-0-RPL31
Genes (31): ABI1, CALU, DDR2, EIF4G2, HSPD1, HYOU1, LAMA4, LMNA, MCAM, MECOM, MGAT1, MOAP1, PCBP4, PODXL, RAD54L2, RALA, RHOB, RPL17, RPLP1, RPS25, SEPTIN7, SPARC, STAB1, SURF4, TAF15, THBD, TNFSF18, TUBB6, UBAP2, WWP2, ZNF207

Column: 1471-2164-9-153-S13.doc-0-PPIA
Genes (33): ARAF, CASP7, CAVIN1, DEPP1, DYNLL1, ELK3, ENPP2, FZD4, GIMAP6, GPI, HELQ, MBTPS1, MEF2A, OS9, PALMD, PLOD1, PPP2R1A, PSME3, PXDN, RPS12, SEC14L1, SLC35A2, SPDL1, TINAGL1, TMEM43, TNNC2, TXNDC5, UBE3C, UBL5, WSB1, XRCC6, ZEB1, ZNF346

Column: 1471-2164-9-153-S13.doc-0-C9orf26
Genes (31): ADAM15, ALDH1A1, ART4, CALCRL, CAV1, ECSCR, F2R, G3BP1, GTF3C4, LDB2, MAPRE1, MUS81, NUCB1, PMM2, PPIL2, RAPGEF3, RGS4, RPS14, RPS27A, S100A6, SCARB2, SND1, STARD4, TFPI2, THBS1, TMEM94, TTLL5, TXNRD1, UBA52, VAT1, WLS

Column: 1471-2164-9-153-S13.doc-0-PLS3
Genes (33): ACP2, APLN, APLP2, BGN, C7, CS, DYNC1I2, EFTUD2, EXOSC10, GNG12, JAM2, LYVE1, MAN2B1, MAP2K3, NFE2L1, NUCLEOLIN, PGD, PLOD3, PRSS23, RHOBTB1, RPAP1, RPL24, RPL30, RPL32, RPLP2, RPS24, S100A8, SELENON, SPARCL1, UNC45A, VCP, VOPP1, WBP2

Column: 1471-2164-9-153-S13.doc-0-WDR6
Genes (31): ANTXR2, ARID1A, ATOSB, CCN1, EGLN2, GASK1B, GBP4, GRN, HSPA8, IKBKE, IL33R, MAT2A, PAPSS1, PCSK7, PI4K2B, PIGT, POGLUT2, PPP2R1B, RALB, RPL27A, RPL37, RPS13, RRP12, SLC35A5, SNRK, SPART, TARDBP, TM6SF1, TSN, VAMP3, ZNF521

Column: 1471-2164-9-153-S13.doc-0-LTBR
Genes (31): ADGRG1, ANGPT2, CCN2, COPG1, FAM43A, FGD5, HDAC6, HDLBP, HEY1, INTS3, LTA4H, MED28, METAP2, MVP, NUMB, NUP58, OGFOD1, PPWD1, RGS1, RHOJ, RPS8, SELE, SGK1, SLC29A1, SMURF2, SRPX, TCF4, TMEM154, TMEM204, UBC, WASF2

Column: 1471-2164-9-153-S13.doc-0-MMS19L
Genes (11): ARHGAP18, ARHGAP24, ARHGEF15, ATG13, DNAJC10, HYCC1, MAP1LC3B, MICU1, SERPINH1, SMARCA4, TNFRSF1A

Column: 1471-2164-9-153-S1.doc-0-Gene
Caption: Applying the new analysis and statistics to the original data used by [8], **1**  Additional File 1174 endothelial genes were found applying the new cDNA library analysis and statistics to the cDNA library data used by Huminiecki and Bicknell (2000) [8]. 14 of these genes showed a statistically significant endothelial specific expression profile  Click here for file
Genes (166): ACTA1, ACTB, ACTG1, AHNAK2, ANXA2, APLN, ARPC3, ATP5F1C, ATP5PD, ATP5PO, BMX, BTF3, CALM2, CAVIN1, CAVIN2, CCN2, CD34, CD63, CD93, CD99, CDH5, COX5B, DUS4L, ECSCR, EDF1, EDN1, EEF1A1, EEF1G, EFEMP1, EIF1, FABP4, FBL, FKBP1A, FRMD4B, FTH1, FTL, FUNDC2, GASK1B, GSTO1, HHIP, HNRNPA1, IFI27, IFITM3, IL32, ITGA5, ITGB1, JPT1, LAMA4, LDHB, LGALS1, MANF, MARCKSL1, MCAM, MGP, MMP1, MMRN1, MT2A, MYL6, NACA, NDUFB9, NPC2, NPM1, OARD1, P4HB, PAQR3, PARVB, PECAM1, PFDN5, PLS3, POLR2L, PPIA, PRCP, PRDX1, PROCR, PRXL2A, PTRH2, RACK1, RANBP1, RHOBTB1, ROBO4, RPL10, RPL10A, RPL11, RPL13A, RPL14, RPL15, RPL17, RPL18, RPL18A, RPL19, RPL23, RPL23A, RPL24, RPL26, RPL27A, RPL29, RPL3, RPL31, RPL32, RPL34, RPL36, RPL37, RPL37A, RPL38, RPL4, RPL5, RPL6, RPL7, RPL7A, RPL9, RPLP0, RPLP1, RPLP2, RPS10, RPS11, RPS12, RPS13, RPS14, RPS15, RPS15A, RPS16, RPS18, RPS19, RPS2, RPS20, RPS23, RPS24, RPS25, RPS26, RPS27, RPS27A, RPS3, RPS3A, RPS4X, RPS5, RPS6, RPS7, RPS8, RPS9, RPSA, S100A6, SEC61B, SERPINE1, SLC25A3, SLC7A7, SMAD1, SPARC, SRP14, SSR2, TFPI, TGM2, TIE1, TM4SF1, TMSB10, TMSB4X, TPT1, TUBA1A, TUBA1B, TXNDC5, UBA52, UBC, UBE2G2, VIM, VWF, WBP2, WDR70

Column: 1471-2164-9-153-S12.doc-0-Gene
Caption: a cDNA library subtraction. 58 endothelial genes were predicted from this analysis (Additional file **12**)  Additional file 1258 endothelial specific genes were predicted by SAGE-CGAP xProfiler. All SAGE and cDNA non-endothelial cell libraries, including those from transformed cell lines and those produced by tissue micro-dissection or cell sorting, were used in this analysis  Click here for file
Genes (54): ACVRL1, ADGRL4, ATXN10, BMP6, BMX, CD93, CDH5, CDNF, CLDN5, CLEC14A, DROSHA, DYSF, EDN1, EFEMP1, EGFL7, EIF4E2, ENG, EPHB3, ERG, ESM1, EWSR1, FABP4, GTF3C6, HSPG2, ICAM2, INA, INPP5D, KDR, LGALS1, LIAS, LYL1, MFNG, MMP1, MMRN1, MMRN2, MT2A, NR2F6, PEAR1, PECAM1, PIR, RASIP1, RNASE1, ROBO4, SAP130, SERPINE1, SOX18, SREBF1, TET2, TIE1, TMSB4X, TUB, VAMP5, VWF, XPO7

Column: 1471-2164-9-153-S8.doc-0-Gene
Caption: (experiment 1) using the Chi Squared generated q-values there were 431 genes (Additional file **8**)  Additional file 8From the latest available endothelial cDNA library data, 431 genes predicted to be statistically significantly up regulated in endothelial cells. 104 genes showed an endothelial specific profile  Click here for file
Genes (416): A2M, ABI1, ACP2, ACTA1, ACTR3, ACVRL1, ADAM15, ADGRG1, ADGRL4, ADSS2, AHNAK2, ALDH1A1, ANGPT2, ANTXR2, ANXA2, AP2B1, APLN, APLP2, ARAF, ARHGAP18, ARHGAP24, ARHGEF15, ARID1A, ART4, ATG13, ATOSB, ATP5PD, AZIN1, BAG3, BGN, BIVM, BMP6, BMX, BRD2, C7, CALCRL, CALU, CAP1, CASP7, CAV1, CAVIN1, CAVIN2, CCL20, CCN1, CCN2, CD34, CD55, CD93, CDC42, CDCA8, CDH5, CEP135, CEP20, CLIC4, CNN2, CNP, COPG1, CS, CSTA, CUL4B, DAB2, DAP, DCTN1, DDR2, DDX5, DEPP1, DLC1, DNAJC10, DUSP6, DYNC1I2, DYNLL1, DYSF, ECE1, ECSCR, EDN1, EFEMP1, EFTUD2, EGLN2, EHD2, EIF2S3, EIF4G2, ELK3, ELOVL5, EMCN, EMP1, ENC1, ENG, ENPP2, ERG, ESM1, ESYT1, EWSR1, EXOC6, EXOSC10, F2R, FABP4, FAM43A, FAM8A1, FAU, FBXL3, FES, FGD5, FLNB, FNBP1L, FNTB, FSTL1, FTH1, FZD4, G3BP1, GANAB, GASK1B, GBE1, GBP4, GIMAP6, GJA1, GNAI3, GNG12, GPI, GPR4, GRN, GRWD1, GSN, GSTO1, GTF3C4, GTF3C5, GTPBP4, HDAC6, HDLBP, HELQ, HEXB, HEY1, HHIP, HNRNPH1, HSPA8, HSPD1, HYCC1, HYOU1, ICAM2, IFI16, IFI27, IKBKE, IL33, IL33R, INTS13, INTS3, ITGA5, ITGB1, JAM2, KCTD15, LAMA4, LDB2, LDLR, LGALS1, LIFR, LMNA, LOX, LRRC41, LRRC8C, LTA4H, LTBR, LYVE1, MAN2B1, MANSC1, MAP1LC3B, MAP2K3, MAP3K8, MAPRE1, MAT2A, MBOAT7, MBTPS1, MCAM, MCFD2, MECOM, MED24, MED28, MEF2A, METAP2, MGAT1, MICU1, MMP1, MMP2, MMRN1, MMRN2, MMS19, MOAP1, MOV10, MOV10L1, MT2A, MUS81, MVP, MYCT1, MYD88, MYO1C, NDRG1, NDUFS1, NFE2L1, NLRC5, NONO, NOSTRIN, NQO1, NRCAM, NRP1, NUCB1, NUCLEOLIN, NUMB, NUP54, NUP58, OGDH, OGFOD1, OS9, P4HB, PALMD, PAPSS1, PARN, PCBP4, PCDH1, PCDH12, PCSK7, PECAM1, PGD, PGM2, PHF8, PI4K2B, PIGG, PIGT, PITRM1, PLA1A, PLA2G4C, PLD2, PLOD1, PLOD3, PLS3, PMM2, PODXL, POGLUT2, POLR2L, POLR3H, POSTN, PPIA, PPIL2, PPM1F, PPM1G, PPP2R1A, PPP2R1B, PPWD1, PRCP, PRKCSH, PRSS23, PSAP, PSME3, PTPRF, PTTG1IP, PXDN, QSER1, RAD54L2, RALA, RALB, RANBP1, RAPGEF3, RGS1, RGS4, RGS5, RHOB, RHOBTB1, RHOBTB3, RHOJ, RNASE1, RNF4, RNF40, ROBO4, RPAP1, RPL13A, RPL17, RPL19, RPL24, RPL26, RPL27A, RPL30, RPL31, RPL32, RPL36, RPL37, RPL37A, RPL41, RPL5, RPLP1, RPLP2, RPN1, RPS12, RPS13, RPS14, RPS15, RPS15A, RPS18, RPS20, RPS24, RPS25, RPS26, RPS27, RPS27A, RPS7, RPS8, RRP12, S100A6, S100A8, SCAMP4, SCARB2, SDCBP, SDF4, SEC14L1, SELE, SELENON, SEPTIN7, SERINC3, SERP1, SERPINB5, SERPINE1, SERPINH1, SGK1, SHC1, SHQ1, SLC29A1, SLC35A2, SLC35A5, SLC35F2, SLC39A9, SLC7A7, SMARCA4, SMG6, SMURF2, SNAP23, SND1, SNRK, SNX12, SOX7, SPARC, SPARCL1, SPART, SPDL1, SPHK1, SPINK5, SPRR3, SPTLC1, SRPX, SRPX2, SRSF1, STAB1, STARD4, SURF4, TAF15, TARDBP, TCF4, TEK, TFPI, TFPI2, TGM2, THBD, THBS1, TIE1, TINAGL1, TM6SF1, TMBIM1, TMEM154, TMEM204, TMEM43, TMEM94, TMSB10, TMSB4X, TNFRSF1A, TNFSF18, TNNC2, TNPO1, TP53, TPD52L2, TPP1, TRAM2, TSN, TTLL5, TUBB6, TXNDC5, TXNRD1, TYK2, UACA, UBA3, UBA52, UBAP2, UBC, UBE3C, UBL5, UBN1, UGDH, UNC45A, VAMP3, VAT1, VCP, VEPH1, VIM, VOPP1, VWF, WARS1, WASF2, WBP2, WDR1, WDR46, WDR6, WLS, WSB1, WWP2, WWTR1, XPO6, XRCC6, ZEB1, ZNF207, ZNF346, ZNF521, ZNF586

Column: 1471-2164-9-153-S10.doc-0-cDNA_library_Result
Caption: endothelial libraries against a pool of normal non-endothelial libraries (Additional file 9). There were **10**  Additional file 1027 genes were predicted to be endothelial specific using a combined SAGE and cDNA library analysis of the latest libraries. The genes are sorted in descending order according to the number of non-endothelial library hits  Click here for file
Genes (26): ACVRL1, CDH5, CDNF, DYSF, EDN1, EFEMP1, EGFL7, ENG, ERG, EWSR1, GTF3C6, ICAM2, INA, LYL1, MFNG, MMP1, MMRN2, NR2F6, PECAM1, RNASE1, ROBO4, SREBF1, TET2, VAMP5, VWF, XPO7

Column: 1471-2164-9-153-S29.doc-0-Gene
Caption: TEMs based on the specific or/and significant up regulation in multiple tissues (Additional file **29**)  Additional file 29Potential Tumour Endothelial Markers and their likelihood ratio test statistic results  Click here for file
Genes (25): ANGPT2, APLN, BGN, ECSCR, ERG, GBP4, IKBKE, INTS13, KCTD15, LRRC8C, MED24, MED28, P4HB, PCDH12, PLOD3, PTTG1IP, ROBO4, SERP1, SPARC, SPHK1, STAB1, TMEM204, TXNDC5, VIM, VOPP1
